Paper: PMC11190088
Source: Rummagene, which extracts columns of genes from supplementary tables. Genes are given as human symbols even where the study used another organism, and not in the table's order.

Column: fmolb-11-1420365.nxml-TABLE_1-Types
Genes (6): PRMT3, PRMT6, FBXO10, PRMT9, PRMT8, PRMT2
